Source: Rummagene, which extracts columns of genes from supplementary tables. Genes are given as human symbols even where the study used another organism, and not in the table's order.

Genes (5): CCDC188 CFHR5 CLU KNG1 SMG9
Column: v1.xml-Table_2-Protein_name

Paper: PMC8718214
